Paper: PMC8386547
Gene lists read by software from the paper's tables and supplementary files (Rummagene). Names were converted to human gene symbols, whatever the organism studied; row order is not kept.

Column: aging-13-203398-s002.xlsx-S1-Unnamed_1
Caption: systems were compared, and then the molecular function of differentially expressed genes was analyzed (**Supplementary Table 1**)
Genes (634): FCAR CAMK2D LYZ PRG3 MPEG1 SULF2 PABPC4L PDE9A GAS2L3 TIFAB TCN1 OSBPL6 VCAN MS4A6A KCNMB1 USP17L5 FOS HHLA2 SCML1 CD93 ABLIM1 NANS P2RY13 HGF CNN3 EHD4 P2RY10 FCN1 IL13RA1 CACHD1 BAALC HNRNPLL MAFB ASGR2 CD2 BCL2A1 SLC10A5 F2RL1 ADAM9 AZU1 MX2 CCDC62 IRF8 FCGR2B IL7R SIGLEC7 MTURN RGS1 CYP1A1 SLC16A14 MPZL3 PLBD1 DTX4 FAM171A1 RCBTB2 SLC44A1 HTR7 RASA4B CLEC5A S100B DTNA HLA-DMB MLLT3 BTG2 MT1H CORO1A SIRPB1 LILRB2 VWCE ALAS1 TXK MNDA CD40 HAVCR2 ITGB3 JCHAIN MX1 IL12RB2 CYFIP2 RAB11FIP1 HTR1F TMEM170B LRRC25 IL1RN CD300E GPR82 IL2RA MFGE8 MMAB CLEC7A OR2L5 ZSWIM6 CD1E PDE1B APAF1 CCDC170 KIAA1549 ID1 BNIP3 SLC2A3 CD300C GYPE MT1F MYO1E CD44 EMP1 THBS1 OSM ANXA2 SLAMF7 SLFN14 CALCRL LMNA SLAMF8 LGALS12 CLEC12A TBC1D9 ZNF521 CLEC12B ABI3 UGCG CD101 P4HA1 USP17L21 BLNK MT1G SLC16A9 MYD88 NFKBIE FCER1G GPR171 AXL HPSE CD83 TLR7 ABO PKIB DSC2 HLA-DOA PDE5A CD14 SLC28A3 PLD4 CD180 MAP1A KLF9 CLEC4A CGB1 S100A10 EHBP1L1 TMEM150C HLF LGALSL HLA-DQA1 MYBL1 HP CAPG MPL CTSG ZFP36 RAB31 SDC4 RIN2 PTGS2 SMARCA1 LILRA5 PIK3R5 ID2 SAT1 ZDHHC15 MS4A4A NHSL2 SQLE TRO HLA-DQB1 DPPA4 LRRK2 HLX LILRA1 NLRP12 SLC27A2 DSG2 FCMR MYO5C MGAM2 SORT1 LGMN DKK2 RBM47 CYRIA RGL1 SIRPD RASSF4 VASH1 SELP ACY3 AADAT MYO1F MAML2 PLAUR EGR3 NFKBIZ GASK1B ZFP36L1 CTTNBP2NL CD226 SLC29A2 TIGAR LIF FCER2 ZNF608 GRN HVCN1 TRIM71 NR4A3 NAIP RNF144A CD1B PPFIBP2 IGSF6 FGL2 RNASE3 CEACAM4 HRH2 BCL6 CHRDL1 PLPP1 PTPRJ PRKAR1A PTPRE CD300LB IL18BP CCNA1 INHBA SDF2L1 ATP10A GAS6 OR2AK2 CA8 PRTN3 ASPHD2 SIRPB2 SAMHD1 SULT1B1 FGD2 FADS2 SKIL ZNF154 UPP1 CNTNAP2 STK17B ZNF98 RAB29 KYNU APOBR OR2L2 CARD16 PRG2 SMPDL3A ACAT2 ACTB CD80 CST3 NEDD9 DOK2 CXCL16 RUNX3 B3GNT5 GPRIN3 PTPN12 ST14 ZNF704 PCYT1B AP1S2 GPAT3 EPS8 PTGFRN RAPH1 TRMT6 ENTPD1 MOB3B EPB41L3 NKAIN2 LAMP5 NPL FPR3 SMAD7 ALDH5A1 CTSH RTN1 JAML MSRB3 SOS1 DOCK4 FGR SLC37A2 USP17L12 ICOS TIPE3 VSIG4 IGF1 MSMO1 EVI2A ICAM1 ATP2B1 RNASE6 AP5B1 PTPN14 PPP1R16B GPNMB SLAMF1 BEX2 IL5RA MMP14 DAPP1 ZNF727 ITGA9 BST2 SH3BP5 ME3 SULT1C4 MFAP2 MALT1 GFRA2 ACP3 GSN ITGB2 CTSS TLR8 OSCAR GLYATL2 TMEM236 MPZL2 FPR2 CD38 CNKSR3 CACNB4 SUCNR1 PXDN KMO PLSCR4 DNAJC6 ZNF667 GIMAP4 CXCL8 BPI NRG1 OSBPL11 NLRC4 IL9R AOAH SLC15A3 ANXA5 ZNF844 HEMGN AHR GPR34 CYRIB TNFAIP2 CYTL1 CSF1R TBC1D12 CD300LF LACTB SFMBT2 TPK1 RAB39A CMTM5 S100A12 DNASE2 SDC2 GLIPR2 ADAP2 P2RY14 HMGCS1 MEST ZNF793 PI4K2A FCGR1A GALM MEX3B TASL DHCR7 HNMT PILRA TMSB4X CD52 MDK CD68 TENT5C IL6ST EDA2R JUNB CD86 CCL4 NAP1L3 NUDT10 TNFSF18 RPS6KA4 CD4 DHCR24 ENC1 WDR49 NRP1 STEAP4 COTL1 NOD2 GPR18 MCEMP1 TESPA1 PBK MMP2 RUBCNL C3AR1 KCTD12 FBP1 SGK1 SCD FLOT1 TSPAN33 MYOM1 ID3 ARHGAP18 HCK ZNF280D IER3 SLC30A1 OTUD1 FAM111B NAB2 CMBL SIGLEC16 TLR10 CHUK OLR1 GUCY1A1 ZNF792 RGS2 SLC11A1 METRNL DOCK10 CLEC4E CA2 CCR6 CPVL CYP2S1 SERPING1 ITGAX SLC8A1 MDM2 KDM7A MYOF RASSF2 ZNF385A CD1D CRYBG3 CYBB USP17L17 C3orf80 ITGAM ADGRG1 ARL4C STS IL10RA MS4A4E SCPEP1 NCF2 PDE4A TDRD7 SIRPA OTULINL NIBAN2 ITGB7 FPR1 TRPS1 CD34 TUBB1 DIPK1B MED12L IL1R2 CD163 CSF2RA DCPH1 LRP1 CD200R1 SHTN1 LYST ZNF257 TLR1 CCL2 MPDZ ACSL1 CYTIP PLA2G7 NPR3 MYCN GPR84 OGFRL1 KBTBD8 TLR4 CLEC6A SERPINB10 SPRY4 IRF4 MVP CFP PTGER4 KLRC3 IFI30 TNFSF10 HOXA6 S100A9 NIPA1 REPS2 ARHGAP31 NAGA TLR2 ELANE MERTK PAPSS2 CX3CR1 CPXM1 DDAH1 VDR S100A8 LY86 NLRP1 THBD MFAP4 ERG LRRC8C ADGRG3 ZNRF1 LSS ZNF334 TMT1B SLC16A3 CRHBP PMP22 TP53INP1 ICA1 NR4A2 ABCG1 PID1 UST CCR2 FKBP15 SIGLEC9 LGALS3 CALHM2 SGMS2 TREM1 IL1A NCEH1 FMOD RNASE2 PRXL2A HOXA5 FASN THEMIS2 CTSL NFIL3 PTPRM PUDP IRF9 GABRE HFM1 LILRA2 SCIMP GPR65 JAKMIP2 SPP1 PSMB9 CD1A SMAD6 GAGE12H FFAR4 SLC41A2 RAB38 ABCA6 ZNF836 CASP1 SLC16A6 RGCC IL6R LIG4 ABCB4 TGM5 CD1C TGFBI CLEC10A CTSZ ALOX5 MAP2K1 ABCC3 DCBLD1 IGF2R PROM1 ATP9A MS4A14 SH2D2A LY96 FGD4 RASGEF1B ACTR3C USP17L19 PTAFR TYROBP IFNGR1 ENPP2 TPCN1 IL18R1 TNFRSF11A CCR1 RRAS C9orf72 RDH10 C12orf75 SLFN12L TNF QPCT HBEGF GPR183 MRC1 CPPED1 CPM PAK1 ANKRD22 PLCB4 CR1 DPYD HOMER2 CEACAM6 DUSP4
